Gene lists read by software from the paper's tables and supplementary files (Rummagene). Names were converted to human gene symbols, whatever the organism studied; row order is not kept.

Genes (8): HLA-DQA1, HLA-C, HLA-B, HLA-DPA1, HLA-DRB1, HLA-DQB1, HLA-DPB1, HLA-A
Column: cmb.2018.0224.nxml--Unnamed_0
Caption: which were used by Hayashi et al. (2018). The performance comparison is summarized in **Table 1**  Comparison of the Accuracy of Whole-Genome Sequencing-Based Human Leukocyte Antigen Genotyping with ALPHLARD-NT, ALPHLARD, and POLYSOLVERHLA-AFirstSecondThirdHLA-BHLA-CHLA-DPA1HLA-DPB1HLA-DQA1HLA-DQB1HLA-DRB1Total

Paper: PMC6748403
